Paper: PMC5609773
Gene lists read by software from the paper's tables and supplementary files (Rummagene). Names were converted to human gene symbols, whatever the organism studied; row order is not kept.

Column: pcbi.1005766.s005.xlsx-Sheet_1-Gene
Caption: In total, we performed 1,821,299 tests. We identified 39,507 eQTLs for 470 different genes (**S3 Table**)  All the significant cis-eQTLs.Association summary statistics from the cis-eQTL analysis. The last two columns indicate whether the eQTL was also found in GTEx (V6p) or Westra et al. (2013) studies, respectively.(XLSX)  Click here for additional data file
Genes (464): ANGPT1 PPA1 C19orf12 RNF187 GSN COQ8A GDI2 RIPK2 HDAC4 ENO1 ABHD14B BAIAP2 ROGDI TYMP NUCB1 SIN3B PSMB8 KRT1 CHPT1 RMC1 GPX3 ING5 ATP6V1C1 WLS ASGR2 FAM174A ATP1B2 ADM NOMO3 CALR TPM3 DPYD APOBEC3C TMEM63B NAIP LRPAP1 GATM CLEC4D MFF ASAP1 LRRN1 FCAR SCYL3 EXTL2 RNASE2 MT1F ZNF626 CASP7 ABTB2 SPATA13 PHF11 MT2A DAPP1 RPL10A LDHA MEPCE TMCC3 PTK2B RBBP8 ATG7 ZNF554 GAA KIF1B TRIM38 MS4A4A APOL1 PRKCZ ALDH1A1 F5 SGK1 NLRC5 OTUD3 DISC1 SLC8A1 HLA-E PLCL2 TPK1 SLC27A1 OLFM1 RPRD1B RALB CCDC134 GLRX ATP6V0D1 KREMEN1 GPM6A HKDC1 CPEB4 DNASE1L3 GPR141 SIRAL1 ZNF90 COPB1 BLK LIMK1 LRRK2 ABCG2 GRAMD1C SCARB1 MARCO LAIR1 HADHB ACSL5 PRDX2 LACTB FGD6 AGTRAP POLR1D MAPRE1 SESTD1 DUSP3 HSD3B7 KRT10 P2RY14 AZI2 RDH13 SCO2 NECAP2 ALPK1 GRB10 REPIN1 ZFP82 ASPH EPHX2 PCYT1A HECW2 FDFT1 WIPI1 CDC42 ARRB2 DHRS12 THRA GPR146 TMEM184B TOR1A PSMB3 PTGFR SLC71A2 DRC3 ACP6 DNAJB5 THUMPD3 GPR155 PRMT5 UPP1 SLC22A4 NRN1 NPDC1 S100A12 MAN1A1 OR2W3 CTSB DDX60L CRAT ANXA3 SCAP NDST1 GBP3 DRC8 ARG1 MAP3K20 PGLYRP1 SLC68A1 PROK2 TBC1D2B FBRSL1 TFIP11 ZDHHC2 CASP3 PALD1 CIMAP1B MARCHF2 ERMAP CDKL1 GINS2 PRDX6 MRPL44 UBE2L3 TBCE ANKLE2 LGALS3 PGAM1 CLEC4G MLKL CCRL2 LAP3 MAST3 SEMA4A PDCD1LG2 ITLN1 COPS3 VRK2 ZNF786 MRAS ANXA5 PPM1F GAPDH ETV7 UROS BSG CHI3L1 SLC35F3 SNX1 TPST1 AMZ2 SIRT1 RING1 TADA3 LRRC27 FAS MFSD11 WSB2 GNG7 TNFAIP6 F2RL1 RIGI TMC8 LGALS8 CTSL TRIM5 IRAK3 RTN2 DNAJC13 PTPA SLC49A3 PUS3 SRBD1 ANAPC15 AASS PLSCR1 CD36 SH3RF3 EAF2 FCHO1 ME2 SELL PLAU NSMF FLVCR2 CD300E GCAT SIPA1L2 COLGALT1 EIF3G PHACTR1 PRR11 FCER1G GRINA AIG1 YIF1B VAMP5 GIGYF1 NPIPB5 ZYX MARK3 SMCO4 TSTD1 GDE1 PICK1 RGS3 ZNF696 ATOH8 FLOT1 ATXN1 ST3GAL4 ABTB3 CAMKK2 LILRA6 GCH1 CYB5R3 PDK1 TMT1B UBA7 PLD4 C1RL YIPF1 CROCC LTA4H NOP53 FRMD4B MYBPC3 CD59 TLR1 TAP2 GNAS PLEK AKR1B1 RPS3 COL18A1 S100A9 AKT1 C1QB BAIAP3 FOXN2 HAUS4 WNK2 RUNDC3A KLHL5 SFI1 IFITM3 PLGRKT HPS1 TPGS2 PAX8 FAM107B APOBEC3A C9orf72 TEK SFRP2 VIPR1 CD9 ZFP14 GALNT14 NFATC3 SNAPIN XPNPEP1 TTC3 C2CD2L ZKSCAN4 ACACB CYBC1 IGSF23 SCRN1 ICAM1 ZDHHC14 FHIP2A PANX2 PNMA8A VDR LHPP GPR65 NRG1 GALC EMB FAM20A GIMAP4 UBE2J1 TEF BRI3BP TANC2 ACP2 SMPDL3B COMMD7 CNIH4 TOMM7 GASK1B GTF3A FAM153A ATP6V1D PRPF6 USP22 PPFIA1 C3AR1 IL15RA ZDHHC11B BLVRA RSPH3 EDEM2 LILRB1 RBM43 KCNJ15 LIPA DRAM1 CACNA2D3 SURF6 CNTROB SERPINH1 GYPC IFT56 LGALS9 SETX CLEC9A MORN3 NCSTN SERPINB9 IKBIP LRRFIP2 DDO PFDN1 ARHGEF19 OAS1 SLC37A3 AMPD3 FSTL3 PTGIR JARID2 IL17RA MYBPH CR1L ZNF835 HP1BP3 HP PTTG1IP TRIM69 ZCRB1 FURIN ADGRE1 MPZL1 POLR1G FN3KRP PON2 RAB6A CCDC152 ABCC5 WARS1 CD300LB IFIT5 MILR1 PSMB9 UCP2 IFNAR2 CCDC25 ZNF85 CPAMD8 BTN2A1 CCR1 SDC3 ARHGEF7 EPSTI1 C1GALT1 PLEKHO2 TGIF1 UGDH SACK1A SULF2 ASB8 HHEX PIM3 GYG1 INSL3 PTGR1 TIFA MCMBP UBE2F FCGBP FKBP15 FADS2 IL10 WDFY4 ACAA1 RALGAPA1 GBP4 KLHL36 ANXA1 VWA5A CBR1 STMP1 PPM1M IFITM1 SERPINA1 KIAA0930 KLC3 DPEP3 ASPHD2 ERN1 NPRL3 PNP RPS23 DESI1 ZDHHC19 PIP4K2A GCNT1 RAB6B ZNF234

Column: pcbi.1005766.s003.xlsx-Sheet_1-Gene
Caption: 1,614 genes whose expression values were significantly associated with CRP concentrations in the blood (**S1 Table**)  All the CRP-associated genes.Association effect sizes with 95% confidence intervals and p-values adjusted for 5% FDR are shown.(XLSX)  Click here for additional data file
Genes (1597): C2CD2L CDK1 NRN1 TARM1 ADAR KIF1B LCN2 RMC1 MAD2L1BP NFIX TIGD3 SULT1B1 NUSAP1 SOCS3 PHYHD1 THOC7 DEPP1 WARS1 DMTN LIPA HBD FLOT2 AARS2 EMILIN2 ZNF609 SORT1 MEF2A ACAA1 TMEM260 DACH1 XCR1 SLC29A2 ZNHIT1 MYBPC3 KCNJ15 KLHL24 KRI1 HSP90B1 METTL22 PTGFR TFF3 HCFC1R1 ALPL IRF2 B4GALT5 TENT5C TMEM11 WNK2 IKBIP JAZF1 AHSP VCPIP1 DECR1 ACKR1 FGFR1OP2 DSC2 EPSTI1 MTF1 MTHFD1L CTNNAL1 LRRC36 OSBP2 PRR11 NCSTN B4GALT3 IFI16 GLUL SBF2 TERF2IP UBB NOP53 KARS1 BLK EXD2 ZNF254 DNAJC3 JADE1 SEMA4A OSM ERMAP ITPKB FAM193A TUBG1 TUBA1B PDK1 CEACAM1 AIG1 TMEM165 TXNL1 SEPHS2 ICAM3 PLEKHH3 TRAF4 DPH7 NUMA1 YY1 SMAD1 NEDD4L CCDC61 SLC14A1 DPEP2 CRBN POLDIP2 TPRG1L RFXANK AKT1 PMPCA CD44 ZFP14 FIS1 CBX1 UBE2L3 MRPS18C HMBS TOR1A LARGE2 SERPINB9 RPGRIP1 ATG2A EEPD1 CHMP5 IFITM1 CACNA1E ETV7 EIF4G3 ATF3 PLAAT4 PANX2 PPM1M ARPC1B CISD2 NUP37 FCRLA GYPC TSLIG1 CPEB4 ARL6IP5 STAT1 DYSF ALOX15B ZCRB1 PKMYT1 BIRC5 FAM120AOS SFI1 ACSL5 SRRD SIN3B CDC20 E2F2 SPATA13 POP4 MILR1 DCAF6 CLEC2B DYNLT1 NFKBIZ ACHE FBXO9 YIF1B MOB1A PFDN1 DRD4 HS3ST1 RAB13 PIP5K1B ARL4A ZNF836 YTHDC1 AGTRAP TIFA SLC25A44 NFATC1 UBA3 FLOT1 SEPTIN4 BTN3A1 LAIR1 PPIB KLF5 COLGALT1 PLK3 TMCC3 MYD88 GABPB2 IFITM3 F13A1 XPC POLR2K CXCR5 RNASE2 MACF1 IFI44L TESC ZDHHC3 TFRC LTF RALB PLEKHO2 SLC23A2 BABAM1 SGO2 MVP NR1D2 CSGALNACT2 ACP1 MAP4K2 CIMAP1B GYG1 PBX1 CELF1 GAA SNX3 SLC66A2 ZNF16 TMC8 ETS2 RHAG SLC35F3 IFIT3 PLXNC1 BATF2 PSMG2 GTF3C6 SERPINH1 PSTPIP2 WNT10A DUSP3 SAMD9L VWA5A TRIM28 LOXL1 SCARF1 PYGL CX3CR1 TUBA1C CDKN2C SAFB PROCA1 COX19 SIAH2 DNAJB5 ABHD14B UBE4B REXO2 CDKN1A SNX17 FAM53B SFRP2 COXFA4 VWCE RPL18 RNF213 P4HA2 BLOC1S6 STX12 ZNF626 PALD1 WDFY4 USP21 AURKA MR1 ANXA5 MLKL ANK1 GPR84 RBMS1 DDX27 DRC3 GLI1 TMEM184B ITFG1 DRAM1 PPA1 ZNF707 CLEC9A LTA4H LGALS3BP PAIP2B PCMT1 KLC3 MARCHF9 UGP2 GBA1 VDAC1 CBFA2T2 CTSA FBLN2 PTOV1 FLVCR2 SLC16A10 PSMF1 PHACTR1 RTN4 ROPN1L H2AJ COL9A2 GNAS PCGF5 DDO GALNT14 RUBCNL KLHDC7B SLC8A1 COQ8A SRP54 S100A8 ZC3H12A JARID2 FN3KRP FBXO6 YBX3 GPR155 TUBB4B RNF187 ARHGEF12 TBCEL HHEX TRIM25 NRG1 SAMD9 KPNB1 EIF2AK1 TCTN1 CMTR1 ERN1 YOD1 IRAK4 BAIAP3 CAPZA1 ACTG1 ATP1B2 ZNF696 ZNF274 SLC37A3 FBXO21 ZNF85 CEP126 SLC9A8 APBB1 TRIM21 SLC4A1 AMPD3 CYTH4 ISCA1 GPR65 DCTN2 EIF2AK2 EPHX1 CASP1 PLK1 CAP1 EPN2 GRB10 TGIF1 ZNF438 POLR1D JAK3 MAP2K2 TSPAN17 SCARB1 TRIM38 SURF6 PTK2B IFI35 GNPTG FCGR2A GCA COMMD7 FCHO1 MXI1 RPL22 DHX38 TSTD1 TMEM86B SULF2 ODC1 CDAN1 SERPING1 RGL4 SORBS3 CHERP ENSA UBE2L6 RGS3 LARP7 HJURP ADGRE1 PSMD1 GNS FCF1 CDC6 KIF18B MEPCE CD59 VAMP5 COL17A1 SESTD1 HIRIP3 FUT4 FAM153A LRRFIP2 UGDH MGAT5 OSBPL1A DHRS12 PNP NAB2 MCU RHCE APOBEC3A INKA2 RGMB UQCR11 HP1BP3 UCP2 TTC1 PSMB8 KCMF1 NPDC1 TNFAIP6 TCN1 SLC27A1 PMEPA1 OPTN NCKAP1L ALDH6A1 MPZL1 PLGRKT GCAT KIF20A ALPK1 ELOB CDC42EP3 TTC3 ITPRIP DPM2 AP2M1 CYP2E1 GABARAPL2 RSAD2 AGO2 ABHD5 NCBP2 USP48 PRMT5 PSMB2 UBXN6 PIWIL4 DCAF12 CR1 CCDC152 PATL1 SMCO4 TOR1AIP1 GAPDH STN1 GDE1 CASS4 LDHA GBP3 GPN2 SLC25A37 P2RY14 BMAL2 IL15RA ARF4 LETM2 PRKAG1 GADD45B VRK2 CTSB CHCHD6 IFIT5 RAB11FIP1 MCTP1 TPI1 UCKL1 CYBC1 RBBP8 SDC4 ATXN1 PRCP CST7 ZNF395 HAUS4 ZDHHC1 ARL8A PAQR9 SH3D19 KAT2A LACTB RAB8A LILRB1 SLF1 UPP1 ERCC6 PCNA NLRP1 MRPL44 AQP1 QSER1 MARK3 DAPP1 MAD2L2 SOX5 COPB1 CALR STMP1 SDC2 AP2S1 CASP5 STAT6 THUMPD3 ROGDI BLVRB PTTG1 PICK1 ADAP2 FAM117A MYL6B MAPK1 BCL6 MRNIP SMOC1 CBX7 S100A9 GUCD1 ZNF74 ZNF48 C19orf12 MICOS10 SPATA2 MRAS AOC3 DOK3 LHFPL2 ANKRD13A GABPB1 ZNF207 MIIP VASP LAMTOR1 FKBP1B PACSIN1 SCAP TAF4 SLC71A2 RANBP10 IGF2BP3 NRCAM KHDC4 PSENEN CD36 C5orf24 USP32 CD300E YIPF1 CHI3L1 PRKCZ PANK4 TAP1 TK1 MRPS25 GAS6 CASP7 PGLYRP1 BIRC2 LTAP1 SLC51A PGS1 KLHL5 CLEC4A WIPI1 ARHGEF7 SIAH1 TNFSF13B LY96 RHOT1 PI4K2B EP400 LYPD3 MAPK14 ASPH MAST3 TMCC1 PPFIA1 SEC24D TRAFD1 FKBP15 ZFYVE27 NFIL3 IL4R COL4A4 USP12 PRDX6 CFL1 CYB561D1 BNIP3L RANBP9 MICU1 MAN1A1 TPM3 ZNF324B AZI2 SELENOT CYLD SLC68A1 MAP3K7CL LMNB1 MYO9A MAX RNF216 AKR1B1 BAHD1 SPR ERP44 TOM1L2 ST3GAL2 CCR2 PSMC2 XRCC4 IL10 KIFC1 NDRG2 TYMP BTN2A1 MTHFD2 PHAX BHLHE41 FZD5 SRPK1 RELL1 KAT2B PGD CTSE GARRE1 TLR1 PACS1 PLAC8 TRIM69 GSTK1 HAGH LIMK1 HDAC11 UPF1 PLD4 CNIH4 MKI67 NPRL3 ICAM1 LRRN3 COL18A1 HBQ1 SERPINB1 TEF METTL9 N4BP3 RAD23A BBC3 CNP CD274 ANXA1 KLHL36 FCGBP FRMD4A CARD16 FOXP1 PIP4K2A FCER1G TPX2 CCNG2 CPAMD8 SLC9A9 WSB1 GDI2 THRA SPIB ZNF212 BCL2L1 GPR137 HP ZBP1 USB1 ITGA5 HAUS3 AEBP2 UBA7 GBP1 MARCHF2 ZKSCAN4 CASP4 ACTR1A ASPHD2 DRC8 CD1C SCARB2 NTAN1 GASK1B COBLL1 ZNF740 OTUD1 CR1L CAMK2G RAD23B CUL1 SRGAP3 MKRN1 CD9 HKDC1 APMAP EPS15 VIPR1 C12orf76 DBP PTPRF STK3 EXTL2 FKBP1A DHX16 ILK SECTM1 BTN3A3 ZNF714 OBSCN RAB6B ZFP2 B3GNT5 KYAT1 TWF1 SIRAL1 SUCLG1 LGALS9 UROS ATP6V1C1 NCAPG NPIPB5 PSMB9 MAPRE1 COPS4 ETV6 RDH13 SELENBP1 SRBD1 NFATC3 POLD3 LYN FSTL3 SPATS2L LY6E ADAM9 KAT8 ATP11B BTG1 RPL26L1 MAP3K20 EIF3L SELENOM RUNDC3A ZNF319 MCOLN1 FKBP8 SHARPIN RELB ACSL1 ZNF786 GIGYF1 FANCI ZFP36L2 MT2A IFIH1 CTSL NFE2L2 SLPI SNCA ANXA2 PTPN2 FAM20A STX11 ALOX5 GIMAP4 ST6GALNAC4 PTPRK TROAP WDR26 CYB5R4 PEDS1 MFNG KCNN3 MFSD2B SOX4 WSB2 ZNF529 FCGR1A CNTROB CISH POLK RBM38 FBRSL1 XAF1 RRM2 JAK2 DDX60L PRDX1 GINS2 POLR1G CCRL2 HSP90AB1 LHPP SLC1A5 KNL1 C3AR1 HK3 SIL1 TIMM23 SLC26A8 SLC25A12 KIFAP3 LYRM1 SELL KRT10 YARS1 TDRD7 KRT1 CDC34 NARF YWHAE TRIM10 SUMO3 PSMA5 DEDD ATP5PB BICD1 PTGR1 IFT56 ANAPC15 ARAP2 TAL1 PLEK AOC2 WNT16 JPT1 PLK4 LAP3 NUB1 GYPA PSMB4 ME2 AIM2 ARHGEF18 PML ANKLE2 IL23A TYMS ATG3 CDC42BPG IFT54 HVCN1 ASAP1 FLNB KCNJ2 AP5B1 E2F4 WDR5 GSPT1 LAMTOR5 TSPAN5 DISC1 RAB32 GNG7 STAT5B GALC GCH1 GRAMD1C DDX60 PIM3 TSPYL1 GNL1 GTPBP2 CDT1 BANK1 LILRB4 ZKSCAN1 NFU1 NXPH4 TRIP12 PCOLCE2 IRF1 GLS2 SMARCD3 KDM4B ASGR2 PSMD6 SDC3 AXIN2 ATM XPNPEP1 OSBPL10 TMEM185B KLHDC3 TMOD1 RNF123 NT5C3A NAIP RRAGA PRPF6 VDR ZCCHC2 SRPK2 UBE2H VCAN DESI1 TAP2 TMEM8B RNF10 EPB42 DNASE1L3 MOAP1 MBD2 ATOH8 MOV10 CD300LB CREG1 MYBPH ACACB NAPA PPM1H EFHC1 JAK1 KLF1 TPST1 SPOUT1 PARP9 PRKCD PFKFB3 DAAM2 PTPN1 FFAR2 RAB3IL1 ELL2 TBCE ZC3HAV1 MS4A1 CNNM3 ANGPT1 RYK BLVRA STOM AURKB CHMP3 AACS FHIP2A HBM AGPAT3 EAF2 HMCES C17orf67 BMS1 RHOU MRPS33 HCK PTP4A2 PSMA3 GTF2H2C SCO2 MT1F DOCK4 PPARD BCAM TECPR2 ATP6V1D HDAC4 MCMBP EDEM2 OPA1 IDH2 LGALS8 RPS3 SFT2D2 PPP1R3B JMJD7-PLA2G4B TLR5 CYB5R3 PFKM EXOC6 TOMM7 TSPO2 PTPN6 FOXJ3 OAS1 PLAU TNS1 PTGIR BRI3BP NFE2 STAT5A ARHGEF19 SLC35B1 KLC4 BMP2K NSUN3 TPGS2 MCEMP1 ZNF554 WDTC1 HERPUD2 RALGAPA2 ARMH1 ECSIT IRF7 DTX3L GMEB2 SPTB AMZ2 GTF3A CLEC4D RIGI IFNAR2 TULP4 MED12L HEPACAM2 DNASE1 ITLN1 TANGO2 PTMS ZNF90 CHD3 MPDU1 MBOAT2 TMEM63B HMOX2 MFF CCDC71L SIPA1L2 CD79A FAM107B PHTF1 PDE3B FUZ SKA2 PON2 TOP2A CACNB4 VCF1 PEX2 PDIA3 ZDHHC14 BSG BLNK TMSB10 AMPD2 TPM4 GUK1 B2M APOL1 OR2W3 SNAPIN CEBPE SPIDR KCNK10 S100A12 AQP9 PARP11 STRADB ZER1 PPP1R12B PSMB3 SQOR TMT1B EHD1 SH3RF3 DPCD FBXL5 CDKN2D CMPK2 CNPY3 SZRD1 PKM PNOC MYL6 CTIF ADM F2RL1 PIM1 MMP8 IFIT1B ACAA2 CENPW OTUD3 SAMSN1 NECAP2 PRCD BNIP2 DNAJC4 NTNG2 ZNF835 NOL10 CA11 TSPO UBTF CCDC25 SMPDL3B UBE2O CEP55 PPM1F SLC6A9 TANC2 TXNL4B CMAS GPX3 C2 APOL6 PPP1R12A PATZ1 PA2G4 ING5 SRRM2 SCYL3 LRRN1 SNTB1 TBC1D2B IL17RA KLHL21 C1QB COX7A2 NLRC5 SLC41A2 INSL3 GMPR2 MARCHF8 ZBTB20 SHF PBXIP1 CD38 TANK PIGG TFDP1 USP25 RAB11A ANKUB1 PECR SEZ6L BUB1 ZFP41 IRF8 SP110 SNX1 CAMKK2 CROCC DENND5A GMPR ENHO IFIT2 TRIM5 TRAK2 DRAP1 RGS10 TADA3 SERF2 HECW2 PCNX2 RTP4 IFI27 KEL PLBD1 TFAP4 EMB BPGM FYB1 ZYX LIMK2 MTPN SLC4A3 XRN2 SAFB2 HTRA1 AKT3 EMC3 APOBEC3C FGD6 ABCC5 ZBED3 SKI CDK19 ELANE AKAP11 GSTO1 FERMT3 RHBDF2 ANXA3 MAZ TBC1D9 NOMO3 ENTPD7 FOXN2 C19orf38 GBP2 TP53INP2 GCNT1 PHF1 GSN PCYT1A AK4 RRS1 PRPF4 PPP1R3D APOL2 FRMD4B GYPB SNAPC4 NFKB1 IMPDH2 RHOBTB2 LILRA6 DPEP3 NAMPT SP100 MYL4 ACP6 FAM168B NSMF ATP5F1C CCDC134 VPS37C PLIN3 F5 HDGF SHCBP1 OAZ1 CRTC1 ADIPOR1 LCP1 GBP4 CUX2 RUNX2 SERTAD2 ABCG2 CLIC1 RAB2B LYSMD2 KIAA0040 CNOT11 OAS2 RPL27A SCARA5 BOLA1 ENO1 GBP5 SPTA1 RILP TAPBP NDST1 VTI1B ANKRD22 GADD45A SPAG9 ACTR10 TPK1 SHISA7 GALNT3 BUD23 PTPA PPM1A XRN1 MAP2K3 SIRT1 RSPH3 HLA-E RAB10 SIAE ASF1B C1RL LMO2 EIF3G MAP7 KIAA0930 SGK1 PSMA4 GATM SACK1A CD53 GNG5 SLC1A3 ZNF337 ARRB2 ASB8 CARD6 TNIP1 ARRDC2 BAIAP2 ELOF1 FAM8A1 DPYD CASP3 PUS3 COL4A3 TRIM22 ATP5F1E LRRC47 FDFT1 LPCAT3 PRDX2 UBE2F SLC25A39 STAT2 TARS1 TGM2 KREMEN1 RIOK3 TNFSF10 ZDHHC19 OAS3 AASS C16orf54 PRAG1 DRC12 CACNA2D3 RPL11 NIBAN1 ABTB3 SLC22A4 ZNF607 MCTP2 UBAP1 ASH2L AFF1 IFI44 RAB6A ZNFX1 VEGFB EXTL3 DST HERC5 LRPAP1 MFSD11 RPL3 WLS MIMS2 NUCB1 GET3 RIPK3 PIK3AP1 ADNP GLRX CCNB2 GPM6A SHISA5 CRAT FURIN CYSTM1 STK16 ALDH1A1 IL34 RHOG ZNF14 HSD3B7 EPHX2 TERF2 SNX20 RPS27 C9orf72 GPR146 RING1 ITGAM LRRK2 FCAR PDCD1LG2 CXCL10 XKR7 ZDHHC2 UBE2J1 KCNH3 CAPN2 SMAD4 PLSCR1 CDKN2A PTTG1IP SLC2A3 CDC42 TSEN2 FOXM1 NLRC4 CSRNP1 GBGT1 PINK1 ZNF263 ARG1 CDC27 ABTB2 PYGO2 RNF220 FADS2 SPEN CCNDBP1 RPRD1B BAG6 NAPEPLD TAF15 ZFP82 GLRX5 CRACDL POMP FIBP ADAMTS5 CD207 PGAM1 MYO9B GFUS MAFB E2F8 GBP6 USP22 LPCAT2 SARAF TFIP11 ZNF234 RBFOX2 OASL FECH REV1 ITPRID2 PAX8 PLCL2 CCR1 SYTL3 IGSF23 MORN3 ACTR3 BCL2A1 IGF1R PPP2R5B SH3BGRL3 SERPINA1 IL15 ST3GAL4 CABIN1 ATP6V0D1 CHPT1 DNAJC13 ZSWIM6 YME1L1 URGCP PSME1 MYL12A USP19 SCRN1 FOSB NMI BAZ1A CCDC186 GPR141 ATF5 TMCC2 ALAS1 LSM1 HPS1 PLEK2 CLEC4G HK1 REPIN1 KIF27 SLC43A1 RABGAP1L CDCA2 COPB2 MDN1 DCBLD2 SLC49A3 IGF2BP2 POU6F1 IGF2R IL1RN FCMR PROK2 COPS3 ELMO2 GADD45G CNPPD1 HADHB C1GALT1 NRAS KIT CDIP1 POC1B CDK6 SETX CKAP4 RPS23 SHLD1 UBE2N PARP14 S100A11 FBL ENY2 GOLPH3L COTL1 FRMD8 DZANK1 EIF1B ATOSB BOD1 CBR1 MPRIP BLOC1S1 PHF11 ZDHHC11B IRAK3 ATG7 LGALS3 MARCO HEBP1 GPX1 HPS4 MRPL15 R3HDM4 TTF1 ZSCAN18 TBC1D22B ADAM22 ZNF618 ZNF571 PHF20 NABP1 LRRC27 RETN UBE2T DEPDC1B KBTBD6 PDCD10 HGF CARM1 EBF1 HTR3A NBN ERGIC2 TAGAP TRIM58 OLFM1 TPPP3 DCAF11 GRINA ZNF540 MAP2K6 PRKDC TINF2 VPS9D1 ARK2N CAPZB CFAP54 ATF6 NIBAN3 FIZ1 DDIAS ACTB RGS19 IRS2 CDK5RAP2 MS4A4A ACP2 BTF3 CSNK1E CA1 SLC2A1 CGAS TOP1MT TMC5 EIF1AD LAPTM4A BCL11A PLEKHG3 RTN2 SLAMF7 UBE2D3 RPL10A RALGAPA1 RIPK2 SPPL2A BUB1B PHF21A FAM174A KANK2 CDKL1 PSME2 CPSF7 IL1B PNMA8A FGR IL27 TCHP TEK CBX3 KPNA2 WDFY3 FAS FLT3 RBM43 PARP12

Column: pcbi.1005766.s006.xlsx-Sheet_1-Gene
Caption: eQTLs and 15 of them were supported by a single model, showing good consistency (**S4 Table**)  All the triplets with ΔAIC ≥ 2.Summary results from CRP-gene expression association, cis-eQTL and triplet model analyses, and p-values from the conditional correlation analysis for triplets with ΔAIC ≥ 10.(XLSX)  Click here for additional data file
Genes (229): EIF3G UROS TMEM184B FHIP2A ATP1B2 RMC1 GBP3 TAP2 F5 ZNF696 ACP6 CLEC4D IFITM1 NOMO3 DESI1 PRDX2 CCR1 SERPINA1 VAMP5 LTA4H GAA SLC8A1 GRINA FLOT1 LGALS8 AKR1B1 NUCB1 DHRS12 MORN3 KREMEN1 SLC71A2 MYBPC3 IFITM3 TMC8 MYBPH CD9 CASP7 GATM APOBEC3A ZDHHC2 WSB2 SLC68A1 SELL RALGAPA1 CCDC134 BLVRA COL18A1 TPM3 TOR1A ADM C1QB SURF6 RAB6A ABHD14B DAPP1 RDH13 NDST1 GNAS CD59 ROGDI FLVCR2 GCH1 LDHA PTGIR FAM20A FAM107B UCP2 TEF CCDC152 PSMB8 WNK2 CPAMD8 ETV7 KLHL5 CPEB4 TMEM63B NSMF CACNA2D3 UPP1 GPR65 GASK1B EDEM2 NRG1 OR2W3 ZDHHC11B GDE1 ZFP82 ADGRE1 FAM153A TGIF1 TEK PPM1M ANXA5 PRR11 FCGBP DRC8 ASGR2 PLEK PALD1 ATG7 IFT56 ATOH8 C3AR1 NPDC1 INSL3 OLFM1 GSN PCYT1A GPR146 SCARB1 SCYL3 CYBC1 COQ8A PTPA HPS1 ZFP14 ZNF90 PTK2B PGAM1 LHPP GIGYF1 ME2 TBC1D2B CR1L LRRFIP2 ASB8 ACSL5 CRAT PLEKHO2 RNF187 FN3KRP BAIAP3 MAPRE1 ZNF835 NCSTN SIRT1 ASPHD2 HP WARS1 MT1F CLEC9A IFIT5 HHEX BTN2A1 LIPA NECAP2 PFDN1 KRT1 TRIM5 MARK3 CDKL1 GALC PHF11 UBA7 TYMP CHI3L1 FCHO1 PLGRKT ZNF554 CYB5R3 PPA1 ZDHHC14 THRA PLSCR1 NPRL3 WIPI1 AZI2 PRDX6 TNFAIP6 ARHGEF19 SERPINH1 TMT1B CNIH4 IL15RA GPR141 TFIP11 KLC3 RGS3 SCAP TOMM7 C1RL RPL10A ARG1 UBE2L3 HSD3B7 DISC1 ABCC5 ERN1 DRAM1 CD300LB RUNDC3A IKBIP PGLYRP1 PPM1F ALDH1A1 KIAA0930 BAIAP2 LGALS9 S100A12 LAP3 GYG1 RBBP8 SNX1 SLC49A3 SEMA4A CLEC4G FADS2 MARCO PLD4 LILRA6 GRAMD1C PNMA8A ING5 PAX8 ZNF626 SIRAL1 YIF1B SMCO4 ABTB3 FCER1G AGTRAP LGALS3 CCDC25 COPB1 DDX60L IL10 CHPT1 RPS23 SGK1
